Paper: PMC8261504 (part 156 of 183)
Source: Rummagene, which extracts columns of genes from supplementary tables. Genes are given as human symbols even where the study used another organism, and not in the table's order.

Column: ADVS-8-2101458-s006.xlsx-S_Table_8_1_TCGA-Unnamed_343
Caption: Supporting Table 8.1  Click here for additional data file
Genes (289): ACSL4, ACSL5, ADAM19, ADAM9, AEBP1, AGFG1, AGPAT4, AICDA, AKAP13, AKR1C1, AMMECR1L, ANLN, ANXA9, AP1S2, APOBEC3A, AQP3, ARG1, ARHGEF4, ARPC5L, ART5, ATF5, ATOSB, ATP2B2, ATP5PF, AURKA, B3GNT3, BACE1, BAIAP2L2, BAX, BBS5, BCL2, BEX4, BHLHE41, BID, BNIP3L, BTG1, C1QBP, CA8, CACNA1G, CACNA1S, CALML5, CCT5, CD68, CDH13, CDH4, CDKN2D, CELF1, CEP290, CFB, CHEK1, CHI3L1, CHIC1, CHN2, CHST1, CITED2, CLEC4E, CLIC5, CMC1, COL11A1, COL18A1, COL4A5, COL6A2, COMMD8, COPG1, COQ10B, CORO6, COTL1, CREB3L1, CTF1, CYP11A1, CYP11B1, CYP2F1, CYTIP, DAAM1, DAB2, DAG1, DDX17, DDX21, DDX31, DENR, DIPK2A, DPY19L4, DRC5, DYNC1LI1, EDN3, EEF1B2, EGLN3, EIF2AK2, ELAPOR1, EMP1, ETFBKMT, FAM168B, FGF17, FRAT2, FZD1, GALNT11, GINS3, GJB6, GLB1L3, GMFG, GNRHR, GPR139, GPRIN3, GSDMD, GULP1, GXYLT1, H2BC21, H3C10, HDDC2, HERC4, HIVEP3, HMGB2, HSPD1, HTRA3, ID2, IFNGR1, IL10, IMPDH1, INTS8, IRS1, IRS2, IVD, KCNA1, KCNA3, KCND3, KLF2, KLF7, KRT75, KTN1, LBR, LDHC, LIG1, LMO2, LOX, LPCAT3, LPIN1, MAFB, MAN2B2, MCL1, MELK, MGAT1, MICALL1, MIF, MMP3, MPV17L2, MPZL1, MRPL34, MSI2, MT1A, MTREX, NDUFS1, NFKBIA, NOL11, NOL3, NOX4, NUDCD2, NUP107, ODC1, OGG1, OR6A2, OR8B4, OSBP, PCBP1, PCDHGA11, PDCD2, PDE1C, PDIA5, PEX1, PFKP, PGLS, PI4KB, PIK3R2, PIP4K2A, PITPNC1, PLVAP, PNMA2, POLD1, POLE3, POLR2I, POMK, PORCN, PPM1D, PPM1E, PPM1N, PPP2CA, PPP6R2, PRDX6, PRELID1, PRKCSH, PRPSAP1, PRSS23, PSD3, PSMB4, PSMD13, PTGIR, PTHLH, PTPRD, RAB31, RABGGTB, RASSF10, RBP2, RFK, RND2, ROS1, RPL22, RPL9, RPS27, RPS3, RPS3A, RRP1, RRP1B, RRP9, RSRC1, SAR1A, SASH1, SAT1, SCGB1A1, SEC22C, SEL1L, SELENOP, SELENOW, SENP3, SENP8, SETDB1, SH3BP5, SH3GLB2, SHOX2, SKP2, SLC11A2, SLC17A1, SLC25A13, SLC25A32, SLC38A6, SLC4A11, SLC6A14, SLC9A6, SLK, SMG7, SMIM26, SMPDL3A, SNRNP25, SOWAHA, SPIB, SPON2, SRRM1, SRSF3, SSX3, SYT1, SYT7, TACC1, TACR2, TALDO1, TAPBPL, TBX21, TCERG1L, TDRKH, TGFA, TGM3, THOC2, TIMMDC1, TLN2, TMCC2, TMEM131L, TOR3A, TPRG1L, TRAK2, TRIB2, TRIM44, TRIO, TRIP13, TRRAP, TSEN54, TUBA1C, UBD, UBE2I, UBE2Q1, UGT8, UNC13B, USP28, VANGL2, WDR7, WNT2, XCL1, YWHAB, ZNF22, ZNF43, ZNF479, ZNF493, ZYX

Column: ADVS-8-2101458-s006.xlsx-S_Table_8_1_TCGA-Unnamed_344
Caption: Supporting Table 8.1  Click here for additional data file
Genes (284): ACOT13, ACOX2, ACTR1B, ACYP1, ADPRM, ALDH1A3, ALDH1L2, ALDH7A1, ANKRD28, ANP32A, ANTXR1, APOE, ARFGAP3, ARL4C, ATP5F1B, ATPAF1, ATXN10, AXL, B2M, B3GNT7, BAD, BAG2, BBLN, BCAP29, BOLA1, BRAT1, BRINP2, BTG1, BTG2, C6orf132, CACNA2D4, CACNB1, CAMK2D, CARTPT, CBARP, CBLB, CBR4, CCR10, CD70, CDS2, CEBPG, CECR2, CENPK, CEP63, CFAP69, CHRNA10, CISH, CIT, CKAP2, CLCF1, CLEC4F, CNOT2, COL28A1, COQ5, COX7B, CRNKL1, CSTF3, CTNS, CTSG, CXCL10, CXCL2, CYP26B1, DACT1, DAPK1, DGKA, DHCR24, DMRTA1, DNAJC2, DOK4, DPH7, DPYSL4, DRC5, DSP, DUSP1, DYNLL2, ELK1, ELOVL5, EMD, ERCC3, ESRP1, ETV6, EYA2, EZH2, FAM131A, FAM199X, FAM241A, FEZ1, FGL1, FRMD3, FST, GABRQ, GALNS, GALNT11, GALNT4, GCDH, GJB4, GLB1L2, GLRX, GMPR, GNA15, GNAI1, GPT, GRAMD4, GRK3, GRPEL1, HERC2, HIVEP2, HNMT, HSD17B4, HSPE1, IFNGR2, IGF1R, IL4R, IMPA2, IMPACT, IPO5, ITGB3, ITPR2, IZUMO4, KANK3, KCNK1, KCNK10, KDM1B, KIFC2, KPNB1, LAMA4, LAPTM5, LARP4, LCP2, LEPROT, LGALS3, LGI1, LIMS1, LLGL2, LMO2, LOXL1, LRPPRC, LRR1, LRRC17, LRRC42, LRRFIP1, LSM5, LSM7, MAGED1, MAGI1, MBNL2, ME3, MED22, MET, MIPEP, MKRN1, MMP7, MMRN1, MPLKIP, MPPED2, MRPL10, MSH3, MT1E, MT1G, MT2A, MYB, MYBBP1A, MYCBP, MYLIP, MYO1A, MYOF, NCK2, NME1, NOD1, NOP56, NPM3, NR2F2, NSMCE1, NT5C1A, NUDT21, NUMA1, NUP58, NUP88, OARD1, OPN3, OR1L3, OR9G4, ORC6, P4HA2, PAM, PAQR8, PATJ, PBXIP1, PGK1, PGLYRP3, PIN4, PITPNB, PLA2R1, PLAAT1, PLCG2, PLPP3, PPL, PPP1R15A, PPP2R5C, PTK2, QPCT, RAD18, RBBP8, RBM8A, RCC2, RFC4, RGS14, RHOJ, RIPOR3, RNFT1, RPL10A, RPL12, RPP14, RPS12, RRAGA, RSPH6A, SAA1, SAP30BP, SBNO1, SCAPER, SCGB1D4, SEC13, SERPINF1, SERTAD1, SF3A1, SHC1, SHMT1, SHTN1, SIDT1, SLC12A7, SLC15A4, SLC16A14, SLC20A1, SLC34A1, SLC35C1, SLC4A7, SLFN12, SMG5, SMURF2, SNRPD3, SP4, SPAG5, SPART, SPINT2, SRD5A1, SRSF2, ST6GALNAC5, STIL, TAC3, TAP2, TF, TGFA, TMEM109, TMEM63A, TMEM80, TOM1, TPST1, TPX2, TRIAP1, TRIL, TRMO, TTC14, TTC39B, TTI1, TUBG1, UBE2G1, UCP1, UNK, UQCC3, UQCRQ, USP34, USP7, VPS45, VSTM2L, VWA2, WAC, WNT2B, XPOT, ZNF135, ZNF23, ZNF300, ZXDC, ZZEF1, ZZZ3

Column: ADVS-8-2101458-s006.xlsx-S_Table_8_1_TCGA-Unnamed_345
Caption: Supporting Table 8.1  Click here for additional data file
Genes (280): ABCB8, ACAA1, ACD, ACO1, ACP5, ACVR2B, ADAMTS2, AHI1, AIP, AJM1, ALDH6A1, ALG13, ANKLE2, AP1M2, APOB, ARPP19, ATAD3A, ATP11B, ATP2B1, ATP5MJ, ATXN1, B4GALNT4, B4GALT5, B4GALT6, BAZ1A, BEX2, BLMH, BRWD1, CAB39, CACNA1D, CACNB2, CAPZB, CCN2, CCR7, CCSER2, CD8A, CDC20, CDCP1, CDK2, CDK6, CDS1, CEBPZ, CENPB, CEP55, CEP70, CLDN10, CLEC4G, CLIC1, CNOT6L, COQ2, COX17, CPAMD8, CSE1L, CSNK1D, CXCL2, CYFIP2, DDR2, DDX28, DGUOK, DNAJA1, DNAJC8, DNTTIP2, DOCK6, DRC9, DSG3, DTL, DYNC1LI2, DYRK1A, EBF4, ECM1, EFTUD2, EGR2, EHD2, EID1, EIF5, EPB41L2, ERBB4, ERGIC1, ESD, F2R, FAIM2, FAM216A, FCGR3B, FCHO2, FFAR4, FKBP1A, FNDC3B, FOLR2, FOXG1, FTO, FZD3, GABRE, GDAP1, GDI1, GEM, GLUL, GPR27, GPT, GRIPAP1, GSC, GSR, HAUS4, HLA-DQB1, HOXC8, HSP90AB1, HSPA12A, HYCC1, IGFL1, INSYN1, IQGAP3, IRAK3, IRF2BP2, ISG20, KCNK12, KHDRBS3, KIF13A, KIF15, KLF2, KLHDC3, KPNA2, LAMB2, LAT2, LETM1, LGALS1, LGALS3BP, LOXL1, LPAR1, LTBP3, LYAR, MACROH2A1, MAP2K1, MAPK11, MARVELD3, MBNL2, MED9, MIS18BP1, MKX, MMADHC, MMP8, MOB4, MRNIP, MSTO1, MT1H, MTCL1, N4BP3, NCOA2, NCOA4, NDUFA12, NEUROD4, NFS1, NFU1, NOS1, NPBWR2, NPDC1, NR1I2, NUMB, NUP153, NUP210, NUP43, NUP98, OR51B5, OR51S1, OTUD6B, PARG, PARPBP, PCDH8, PCP4, PDE1C, PDPN, PDXK, PDZD7, PEG10, PEX10, PIR, PJA2, PKN2, PLAUR, PNPT1, PPP1R14B, PREPL, PRR13, PSMB8, PSME1, PTGS1, PTTG1, PUM1, PURB, RAB23, RAD51, RCN2, REEP1, RFTN1, RHEB, RIPK2, RNF130, RORA, RPS7, RRS1, RYBP, SART1, SC5D, SECISBP2L, SEMA6A, SERPINA3, SETD6, SFPQ, SGMS1, SIPA1L3, SLC16A2, SLC18A1, SLC22A3, SLC25A1, SLC6A3, SLC9A1, SNRPC, SNTN, SOCS2, SOD2, SORT1, SPARC, SPTBN1, SPTBN2, SRP72, SRSF6, ST6GALNAC2, STING1, STMP1, STOX2, STRA6, STRN, STXBP4, TACR1, TBC1D17, TBL1X, TCEAL8, TFPI, TGOLN2, THAP11, TIA1, TIAL1, TIE1, TIMM10, TLE3, TLR3, TM9SF3, TMBIM6, TMED8, TMEM223, TMEM255B, TMEM50B, TMEM80, TMEM92, TMSB10, TNFRSF14, TNKS, TOP1, TPCN2, TPD52L1, TRA2B, TRAK1, TRIM16, TRIP13, TSPYL5, TXNDC16, UQCRB, UTP15, VCAN, VEZF1, VSIG4, WDFY1, WLS, WNT3, XPNPEP3, XPO7, ZCCHC17, ZNF585B, ZNF638, ZNF680, ZNF7, ZWINT

Column: ADVS-8-2101458-s006.xlsx-S_Table_8_1_TCGA-Unnamed_346
Caption: Supporting Table 8.1  Click here for additional data file
Genes (282): ABCG1, ACSL1, ACVR2A, ADAM9, ADCY7, ADCY9, AGFG1, AGO2, AHCY, AIM2, ANTXR1, APEX2, APOE, APP, AQP1, AQP7, ARF4, ARFGEF1, ARGLU1, ARR3, ARSB, ASB13, ATP4B, ATP5MC2, B9D2, BCHE, BCL2, BCL7B, BCR, BDH1, BECN1, BMP5, BMPR1B, BNIP3, C1QTNF12, CACNB3, CALU, CAMK2N1, CAPN6, CASP1, CC2D2A, CCNC, CCT3, CDK16, CDKN2D, CHCHD10, CLCN7, CLEC3B, CLEC4M, CLTA, CNGA3, COL22A1, COL25A1, COL5A1, COL7A1, CPSF3, CPVL, CTBP2, CTSL, CWC27, DCTN5, DDX10, DENND5A, DEPDC1, DKC1, DMAC2, DNMT3B, DPP6, DRG1, DUSP6, DUSP7, DVL1, ECRG4, EFEMP1, ELP5, ENPP2, EPM2AIP1, EZR, F12, FARS2, FAT3, FIBP, FOXD3, FTH1, FUCA1, FXYD2, FZD4, G6PC2, GALK1, GALNT6, GNAI1, GNAS, GRAP2, GRB10, GSDME, GTF2H4, GUCY2C, H2AC20, H2AZ2, HACL2, HDAC5, HHEX, HMGA1, HOXB2, HSPG2, HSPH1, IFFO1, IFIT2, IGF1R, IGFBPL1, IGSF10, IMMP1L, ITGA2, ITM2C, ITPA, ITSN1, KDM4C, KIAA1217, KLHL13, KRR1, KRT35, LIG1, LIMA1, LMLN, LNPEP, LPGAT1, LRRC40, LSP1, LUM, MACROH2A1, MAP2K1, MAP3K4, MAPK6, MCM7, MDC1, MED14, MFGE8, MICB, MMP9, MR1, MRAS, MRPL11, MRPL30, MSRB1, MTARC2, MTFP1, MTFR1, MX1, MYOCD, MZF1, NBL1, NCOA1, NDUFC1, NECTIN4, NEUROD1, NFE2L3, NHERF2, NICN1, NIF3L1, NME5, NOP2, NRIP1, NT5C3B, OAT, OPN4, OR10A4, OR10AG1, OR52N5, OTUD7B, PAFAH1B1, PCK2, PDE4A, PFKM, PGC, PGM3, PIK3C2A, PIK3IP1, PLEKHF1, PMP22, POLD1, POM121, PPIA, PPM1F, PPP2R5C, PRKAR2B, PRSS23, PRX, PSAP, PSMC2, PSME2, PSTPIP1, PTEN, PTPN1, PTPN11, PUS1, RAB25, RAB3GAP2, RAD21, RAD23B, RAD54L, RADX, RASGRP2, RBM38, RBPMS, RCAN2, RCBTB2, RCOR3, RD3, RHBDF1, RIDA, RIF1, RIOK2, RNF146, RPL36, RPL7A, RPS29, RPS6KA5, RRM1, RSF1, SCCPDH, SEMA3F, SERP1, SF3A2, SGSM2, SHPK, SKA3, SLC18A2, SLC22A4, SLC25A28, SLC30A6, SLC35A1, SLC6A14, SLC6A2, SLCO3A1, SLK, SMARCE1, SOD2, SORBS2, SRSF10, SSPN, STK32B, SUV39H1, SYNGR3, SYPL1, TACR3, TAGLN2, TAOK3, TBX3, TCEA3, TCOF1, TFRC, THRAP3, TLR1, TLR7, TMEM14B, TMEM17, TMEM209, TMEM47, TMEM51, TMEM79, TNNT2, TOB1, TOM1, TOR1AIP2, TP63, TPD52, TSPO, TUBB4B, TXNRD1, UBE2C, UGT2B17, VILL, VPS26A, WNT3A, YES1, ZBTB14, ZBTB33, ZMIZ1, ZNF281, ZNF524, ZNF704, ZXDB

Column: ADVS-8-2101458-s006.xlsx-S_Table_8_1_TCGA-Unnamed_347
Caption: Supporting Table 8.1  Click here for additional data file
Genes (276): ABCC10, ACE2, ADAM12, AKAP1, AKR1B1, AMPD2, ANG, ANKRD53, AP3S1, APPL1, ARHGAP6, ARHGEF15, ARL14, ASCC3, ASCL3, ASIC1, ATF2, ATF5, ATP2C1, ATP2C2, ATP5F1D, AVIL, AXL, BAX, BCL6, BCOR, BLZF1, BRD3, CACNB4, CALML4, CCDC117, CCDC9B, CCL28, CCL3, CCND2, CCRL2, CCT3, CD14, CD2AP, CD47, CD74, CDH19, CEMIP, CENPV, CHD4, CLEC4C, CLEC5A, CNGA4, CNMD, CNPY2, CRLF3, CTNNAL1, CTSS, CXCR3, CYB5D1, CYP20A1, CYP27B1, CYSRT1, DHODH, DHX34, DLC1, DMTF1, DNM1L, DOCK7, DTD1, DTL, DUSP9, DVL2, DYNC1I1, ECT2, EFNA2, EMG1, EMID1, ENDOD1, EXOSC4, FAH, FAM3B, FANCI, FGD5, FMO1, FOXB2, GALM, GGTA1, GLUD1, GPC3, GRK3, GZMA, H2AC8, H2AZ1, HELQ, HES1, HEY2, HIP1R, HLTF, HNRNPDL, HNRNPL, HPCA, HSPD1, IL2RB, INPPL1, IRAK2, ITGA2, ITGA4, JPH1, KAZN, KIF11, KLHL23, KLHL5, KRCC1, KRIT1, KRT17, LAMB1, LANCL2, LAYN, LIG4, LRRC8C, LRRK1, LTBP3, LUC7L3, MAEA, MAFK, MAP3K8, MAPKAPK5, MAST2, MCM3, MCM4, MED13L, METTL16, MGST1, MIIP, MMP1, MPC1, MRPL13, MRPL18, MSH6, MSX2, MTIF3, MXRA7, NBR1, NDEL1, NDRG3, NDUFB7, NDUFS1, NEK3, NEK9, NGLY1, NMT2, NMU, NPAS3, NPHP3, NSD2, NSG1, NTPCR, NUCKS1, NXN, OGDH, OPN3, OR5J2, PAPPA, PARP4, PBX1, PCDH17, PCDHB1, PDCD6, PDGFC, PDRG1, PHLDB2, PINK1, PIWIL2, PLAGL1, PNMA1, POLR3D, PON1, PPID, PPM1F, PPP1CB, PPP2R1A, PPP2R2C, PPP2R5B, PRKCD, PRORP, PSMC2, PSORS1C1, PSORS1C2, PTEN, PTPN6, PTPRO, PTX3, PXYLP1, RAC2, RALA, RB1, RBM15, RBM25, RBMS1, RCSD1, REEP4, REX1BD, RFC3, RHOQ, RIDA, RNF115, RNFT2, RPL23, RPS17, RPS3A, RPS6KC1, RRAD, RRM2, RSRP1, RUNDC3A, RXRA, S100A7, SACK1D, SAP30, SCARF2, SCUBE1, SDHAF1, SEPHS1, SERINC1, SERTAD1, SFRP1, SH2D3A, SHC4, SHKBP1, SKIC8, SLC20A1, SLC25A13, SLC35A3, SLC37A1, SLC38A12, SLC75A1, SLC7A14, SNTB1, SOSTDC1, SOX2, SOX4, STAM2, STMN2, SUB1, TAF9B, TAP2, TBC1D9B, TBX21, TBXA2R, TESK1, TICAM2, TIMM8B, TLE3, TMED3, TNNT1, TPCN1, TPM2, TRAM1, TRIB1, TRIM37, TRIM44, TWIST2, TXNIP, UACA, UBAP1, UBC, UBE2D1, UBR2, VEGFD, VPS8, WDHD1, WDR6, WEE1, WNT4, WRAP53, ZBTB2, ZBTB38, ZNF235, ZNF385A, ZWINT

Column: ADVS-8-2101458-s006.xlsx-S_Table_8_1_TCGA-Unnamed_348
Caption: Supporting Table 8.1  Click here for additional data file
Genes (278): A2M, ABAT, ABCD3, ACADVL, ACSL4, ADAM15, AHNAK2, AK4, ANTXR2, APH1A, APOO, ARFGEF1, ARHGEF3, ARID5B, ARSG, ATAD2, ATF7IP, ATP2A3, ATRX, BAG1, BATF3, BCKDHB, BEND7, BEX3, BLTP1, BOC, BUB1B, C3, C6orf118, CASD1, CBR1, CCNL1, CDK17, CDT1, CENPH, CEP57, CERS2, CHMP1B, CHPF2, CKAP5, CKS1B, CLDN6, CLEC6A, CMTM3, CNOT2, CNTF, COA1, CPEB4, CPQ, CRB3, CREM, CSNK2B, CST7, CTDSP1, CTF1, CTNNA1, CTSH, CYP17A1, DGUOK, DHFR, DHRS1, DIS3L, DNM2, DNMT3B, DPY19L1, DPY19L4, DTX4, DUSP7, DZIP1, ECH1, EDN1, ELK3, EML2, EMSY, ENC1, ENTPD1, EPHA1, FAM50A, FANCD2, FARSA, FBXW11, FCN1, FGF18, FIGN, FKBP2, FNDC3B, FOLR1, GALNT10, GATD3, GATM, GIT2, GLT8D1, GNA12, GNAZ, GNPNAT1, GPATCH4, GPNMB, GPR4, GPRC5A, GRB7, GRIN1, GTSE1, GZMB, H2BC21, HADHA, HAVCR2, HCRTR1, HERPUD1, HLA-DMA, HNRNPA2B1, HPGD, HSPA2, IDI1, IFI16, IFI44, IFITM1, IGSF10, IKBKB, IL2RA, ISCA2, ITIH1, ITSN1, JAM2, JAM3, JRKL, KANSL3, KCNJ14, KDR, KIF18A, KLF4, KLF5, KLHL5, KMT2A, KRT15, KRTAP11-1, LAG3, LAMA3, LAMB4, LGALS3, LMBRD1, LSR, LUZP1, MAGEA6, MAGOH, MAP3K7, MAP3K7CL, MAP4, MCM3, MCM5, MCTP1, MIF4GD, MKRN1, MLYCD, MRPL57, MSMO1, MTHFD1, MTUS1, MYCN, MYLIP, NAALADL1, NAGS, NCOA7, NDFIP2, NDUFS2, NFE2L1, NKD2, NMI, NNMT, NOAZFP, NOP58, NR2F1, NREP, NRP1, OGFOD1, OLAH, OLIG2, OR2L2, OR4N4, OR6B2, OR6F1, OR8S1, ORC5, OSBPL10, OSM, PACS1, PACSIN2, PAICS, PALB2, PAQR9, PBK, PDLIM1, PGLS, PHLDA2, PIGZ, PITPNC1, PKD1, PLK2, POLD1, PPM1A, PPP3CA, PRDX4, PRNP, PRPS1, PSMB2, PTK2B, R3HDM2, RAB9B, RAC1, RBP1, RBPMS, RECQL4, RETN, RPRD2, RSPO1, SCD, SCNN1G, SEC16A, SENP1, SERPINB1, SERPINH1, SGK1, SH3PXD2A, SHC3, SHC4, SIGIRR, SINHCAF, SLC16A2, SLC20A2, SLC26A6, SLC38A7, SLC4A7, SLC7A6, SNX17, SOX11, SOX4, SP4, SPAG6, SQLE, ST3GAL1, ST8SIA4, TAF4B, TARDBP, TBCB, TCF12, TCF15, TFAP2B, TFRC, TGOLN2, TM7SF2, TMEM229B, TMEM41B, TMEM54, TNFRSF10B, TNFRSF11B, TPM3, TPM4, TRIB3, TSC2, TUT4, TWSG1, U2AF1, UPK1B, UQCC1, USP15, USP36, USP49, VAMP5, VPS50, WNT5A, WNT7B, XKR6, YME1L1, ZAP70, ZNF24, ZNF561, ZNF681, ZNF704, ZSCAN12

Column: ADVS-8-2101458-s006.xlsx-S_Table_8_1_TCGA-Unnamed_349
Caption: Supporting Table 8.1  Click here for additional data file
Genes (276): ABLIM3, ABO, ACACB, ADA2, ADAMTS2, ADGRL3, ADRA2C, ADSL, AK3, AKR1B1, AKR1C1, ALDH3B2, ANK3, APLP2, APOLD1, APOM, ASNS, ATG2A, ATP6V0E1, ATR, BANF1, BHLHE40, BIRC3, BLNK, BMP7, C1QTNF3, C1orf21, C3AR1, CAMK1D, CAMSAP1, CAND2, CASP1, CASP6, CBX5, CCNE1, CD74, CDC50A, CEP152, CEP72, CERS2, CFAP210, CHCHD10, CHMP1A, CHN1, CHST1, CLDN9, CLEC3B, CLEC7A, CNTNAP3B, COA7, COL6A3, COPB1, CREB5, CREBBP, CREM, CTDSP2, CTPS2, CTSO, CUL4B, CYP26B1, CYP4Z1, DAB1, DBR1, DCAF12, DCPS, DDX3X, DGAT2, DIPK2A, DMD, DOK4, DUOXA1, DUSP4, DUT, EFNB2, EFS, EGR3, EIF3B, EIF3E, ERAL1, ERLIN2, ERP44, EVA1C, FANCL, FGL2, FJX1, FKBP1B, FLNB, FRMD4A, FXR1, GABPB1, GALNT1, GBE1, GGH, GNB1, GOLT1B, GPR34, GPRC5C, GRB10, GRIA1, GRN, GYPC, GYS2, H3C4, HDC, HLA-B, HLA-C, HSPA2, HTR1B, HTRA1, IFNL2, IGF2BP2, IL1A, IL2RA, IQGAP2, IRF8, IVD, IVNS1ABP, KDF1, KDM6B, KHDC4, KIF12, KIF3B, KIFAP3, KLK1, KRTAP12-2, KYNU, LDHC, LHFPL2, LIPA, LLGL2, LRP8, LTBP2, LY6D, MAGI1, MAP2K4, MARVELD1, MAST1, MCAM, MEA1, MEOX2, MGAT2, MGST1, MIPEP, MISP, MLEC, MRPL12, MRPL34, MRPL58, MS4A8, MSX2, MT2A, MTFR2, MYL9, N4BP3, NADK, NFKBIZ, NFU1, NFYB, NOG, NRIP1, NUFIP1, NUP153, OAF, OGFOD2, OLFM1, OR52B2, ORC3, PAFAH1B2, PAK1, PAX8, PCCB, PDGFRB, PDSS2, PGK1, PIM2, PKD2, PKIB, PLEKHF2, PLIN1, PLXDC1, PNRC1, POU3F1, PPP1R12A, PPP1R8, PPP2R2C, PRKG1, PRKX, PRX, PTDSS1, PTGDS, PTN, PTPN6, RAB12, RAB3IP, RAB5A, RASSF5, RBFA, RDH14, RHBDF1, RNF125, RPL18A, RPL21, RPL7L1, RPRD1A, S100A10, S100A11, SAP18, SBF2, SC5D, SCGB1A1, SCNN1A, SEC22B, SEC61A1, SEH1L, SERPINF1, SGCB, SGTA, SH2D1A, SLAMF1, SLC29A3, SLC41A1, SLC44A1, SLC7A2, SLCO2A1, SLCO4C1, SLPI, SMG1, SNTB2, SPC24, SPRY1, SRSF6, STMN1, STXBP1, SUCO, SUN1, TACR2, TBL1X, TBL1XR1, TDG, TENT5A, TFAM, TFAP2B, TFF3, THRB, TIMM13, TK1, TM2D1, TMED5, TNC, TNNT1, TRIM14, TRIO, TRPS1, TTC29, TUBA3D, UBA3, UBA6, UBE2O, UBE2W, UPP1, UTS2R, UXS1, VANGL1, VMA12, WIPF2, WNT3A, WNT5B, XCR1, ZDHHC17, ZNF101, ZNF37A, ZNF615, ZNF644, ZNF768, ZSCAN5A, ZZEF1

Column: ADVS-8-2101458-s006.xlsx-S_Table_8_1_TCGA-Unnamed_350
Caption: Supporting Table 8.1  Click here for additional data file
Genes (279): AAMP, ABCB7, ABCC5, ABHD5, ABLIM1, ACADS, ACAT2, ACTG1, ADAMTSL3, ADORA3, ADPRS, AK3, ALG3, ALOX15, ANGPTL1, APIP, APLF, APOLD1, ARFGEF1, ARHGAP22, ARHGDIA, ARPC1B, AS3MT, ASAP1, ATP10B, ATP9A, B3GALT5, BACH1, BBX, BEST2, BIRC6, C11orf24, C22orf39, C3AR1, C6orf47, CARTPT, CASP1, CCDC30, CCDC68, CCDC9, CCL18, CCL2, CCNB2, CDC40, CDC7, CDCA8, CDK2AP1, CEP170B, CERS4, CFL2, CHN2, CHRNA9, CITED2, CKMT1B, CLDN7, CLEC9A, CNNM1, CNOT1, COL1A2, COL6A1, CRBN, CRNKL1, CST7, CTSC, CXCR4, CYP4A11, CYRIB, DEFB1, DEPP1, DHX15, DHX16, DIABLO, DIAPH3, DLG5, DPP10, DUSP1, DUSP5, EDA2R, EGR3, EMC6, EPHA2, ERLIN1, EVA1B, EVPL, EXOC6, F11R, F3, FCHO1, FILIP1L, FOSB, FZD2, GAK, GALNT10, GATA6, GCHFR, GDI2, GLG1, GLOD4, GLUL, GPSM2, GSPT2, GYS2, H4C1, HACD2, HEBP1, HLX, HMG20B, HOXA6, HOXA7, ID4, IER5L, IFIT2, IGF2, IGFBP1, IL1B, INPP5A, IQSEC1, IRS1, ITGB7, KANK2, KCNH2, KCNK7, KIAA1217, KIF18A, KLF9, LETMD1, LIG4, LMAN2, LPXN, LRIF1, LST1, LTBP3, LYAR, M6PR, MAD2L1, MAGEH1, MAN1C1, MAP2K4, MAP2K7, MARCKSL1, MEIS2, METTL5, MFGE8, MGRN1, MNT, MPHOSPH6, MPV17L, MPZL1, MRPS33, MTF2, MUC1, MX1, MYH14, N4BP3, NAV1, NBN, NFKB2, NHLRC3, NPW, NR2F1, NR2F2, NRG1, NRGN, NUCLEOLIN, NUDCD3, NUDT1, NUP107, NUP210, OR4C13, OR4E2, OR51V1, OTOP2, OXCT1, P4HA1, PALM2AKAP2, PAPSS2, PBRM1, PBX1, PDZD8, PGF, PHACTR4, PHF10, PIK3CG, PLCG2, PLEKHA7, PLK1, PLS1, PLSCR1, PNLIPRP2, POLE, POSTN, POU4F3, POU6F2, PPP2R1A, PSMA1, PTF1A, PTGDS, PTGR1, PTK2, PTPRC, PTX3, RABGAP1, RAC1, RCC1, RFC5, RGL1, RND3, RNF144B, RPL24, RPL27, RPRM, RPS25, RPS6KA1, RTKN, RTL4, SCP2, SDC1, SDCBP, SEC61B, SECISBP2, SEMA4C, SH3BGRL, SH3BGRL3, SI, SLC16A5, SLC25A10, SLC25A13, SLC25A46, SLC26A2, SLCO1A2, SLURP1, SMC3, SMPD1, SMURF2, SNRPC, SOD3, SORL1, SQLE, SRSF7, SSBP1, STAMBPL1, SYMPK, TADA3, TBC1D16, TBC1D4, TCF7L1, TCOF1, TFRC, TIMP2, TMEM106A, TMEM151A, TMEM204, TMEM243, TOR1AIP2, TPBG, TPP1, TRH, TRPC1, TSPAN18, TSPAN3, TTK, TYMS, UBAP2L, UBE2E1, UBQLN2, UPP1, URB1, UTP15, VEGFC, WNT6, WSB1, YIPF3, ZDHHC21, ZMYM6, ZNF140, ZNF177, ZNF264, ZNF600, ZYX

Column: ADVS-8-2101458-s006.xlsx-S_Table_8_1_TCGA-Unnamed_351
Caption: Supporting Table 8.1  Click here for additional data file
Genes (276): ABR, ACTN2, ADAM11, ADGRL3, ADNP2, AJAP1, AK2, AK9, AKAP3, AKR7A3, ALKBH7, ANKRD28, APH1A, APOA4, APOM, AQP1, ARHGAP32, ARHGEF5, ASB2, ATF5, ATP23, ATP6V1D, BCS1L, BHLHE40, BIK, BORCS5, BTG2, BTRC, C11orf68, C1R, C1S, C6orf136, CADM1, CAPN6, CAV1, CAVIN2, CBLB, CCL4, CCL7, CD276, CD302, CD59, CDK8, CDS1, CEBPB, CGAS, CGN, CHLSN, CHUK, CIPC, CKMT1B, CLASP1, CLEC4E, CLIP4, CMC2, CNOT10, COL4A1, COLEC10, CREG1, CRELD2, CRIP1, CSTPP1, CYFIP2, CYP2J2, CYSRT1, CYYR1, DCUN1D1, DDHD2, DDIT4, DDX39A, DPY19L2, DST, DYNLT2B, EBNA1BP2, EFEMP2, EFHD1, EIF4A1, ELN, EPHA2, FABP5, FABP7, FBXL4, FIBP, FLRT2, FNIP1, FNTB, FOXF1, FOXF2, FOXG1, FOXM1, FRMD6, GAD1, GATA6, GCSH, GGACT, GNAZ, GPD2, GPR137, GPR17, GPX1, GREM1, GRIK2, GRIN2C, GRK3, GTF2I, H2AZ1, H2BC5, HCCS, HFE, HIP1, HNRNPM, HOOK2, HOPX, HPS5, HSPH1, ID1, IFIT1, IFT20, IKZF5, IL13RA2, IL1R1, IL6ST, IL7R, INTS13, INTS6L, IRX2, JUND, KASH5, KAT8, KDM4C, KIAA0513, KIF15, KLHDC10, KLK10, KRT4, LDB3, LGALS9, LIN54, LMNB1, LYN, MAN1A1, MAP2K3, MBD1, MCCC2, MCM3AP, MCM6, MCU, MED23, MGAT4A, MPPED1, MRPL33, MRPL40, MRPS11, MRPS18C, MT3, MTHFD2, MTPAP, MUC5AC, MYH10, MYL4, NAB2, NCAPG, NDUFA5, NECTIN1, NET1, NHP2, NKX2-1, NKX2-5, NLRP7, NUCB1, NUP50, OGA, OR4C12, OR5L2, OSBPL3, P4HA2, PAK2, PAPPA, PAX6, PCNX1, PDE4A, PDZRN3, PFDN4, PGM1, PGM2, PHKA2, PHKB, PIK3CD, PIK3R2, PITPNC1, PLEKHA2, PLEKHA4, PLEKHG2, PLEKHH1, PPIP5K2, PRAG1, PRMT3, PRMT6, PRPF40A, PRRT3, PRTN3, PRXL2A, PSMC2, PTPRD, PVR, RAB38, RAC2, RACK1, RAP1GDS1, RASSF2, REM1, REPS1, RNASET2, RPS6KA2, RTN3, RTN4, RUBCN, SART3, SCAMP1, SDC1, SDHA, SEC23B, SELP, SEMA3A, SEMA6D, SGPP1, SLC22A1, SLC36A1, SLCO5A1, SLK, SMARCA4, SMC1A, SMNDC1, SMYD2, SNAP29, SNRPD1, SNX5, SOD2, SORL1, SORT1, SOX2, SPATA13, SPIN4, SPRR2G, SRSF3, SSB, SST, ST6GAL2, ST8SIA4, TBC1D8B, TCERG1, TCL1A, TIMM17A, TLE5, TMEM125, TMEM131L, TMF1, TNNI3, TPTE, TRHR, TSPAN3, TUBB2A, TYROBP, UGP2, UQCR11, VRK2, VSX2, VWA5A, WNT7A, WSB2, YES1, ZCWPW1, ZNF212, ZNF264, ZNF324B, ZNF91

Column: ADVS-8-2101458-s006.xlsx-S_Table_8_1_TCGA-Unnamed_352
Caption: Supporting Table 8.1  Click here for additional data file
Genes (273): AAAS, ABCD2, ABCD3, ABCG5, ABI3BP, ABLIM1, ADI1, ADRB1, ADSL, AIFM1, AK8, ALDH3A2, APLN, APOL2, ARC, ARF1, ARFIP2, ARHGEF3, ARHGEF7, ARRB1, ASF1A, ASF1B, ATAD2, ATG16L2, ATP10D, ATP6V1D, B4GALT4, B4GALT5, BACE2, BMAL2, BMP4, BPGM, BTF3, C1QB, C5orf63, CABP2, CACNA1D, CACNA2D1, CADM3, CALB1, CAMP, CAPZA2, CATSPER1, CBY1, CCDC25, CCL2, CD163, CD81, CDC14B, CDC23, CELF3, CENATAC, CENPU, CHURC1, CKMT2, CLCN3, COL27A1, COL6A1, COLEC11, CPD, CTSA, CXCL14, CYBA, CYRIA, DAO, DCTN5, DHCR24, DHX9, DLX1, DMAC2L, DNAJA1, DNAJB11, DNAJC22, DNM1L, DUSP10, DUSP6, E2F1, EDA, EFEMP1, EIF5, ELOA, ETV1, EXOC6B, FADS1, FAM110C, FANCA, FGL2, FNDC4, FOXB2, FOXD1, FRAS1, FZD5, GIMAP5, GNS, GPR18, GRB7, GSTA1, GUCY2D, GYPC, H3-4, HECTD2, HLA-C, HMBS, HMGB3, HPGDS, HS3ST3B1, HSD11B2, HSPA9, IFFO2, IFI27, IL1RAP, IPO4, IQGAP1, IRF4, IRX3, ITGBL1, ITPKB, KIDINS220, KIF5A, KLF15, KREMEN1, KRT18, LAMB1, LAMC2, LARP6, LGALS8, LIPA, LMAN2L, LMBR1L, LOX, LRRFIP1, LSR, LST1, MAP2K1, MARCKS, MAST4, MAX, MBD6, MEA1, MED16, MED17, METTL17, MFAP4, MLYCD, MMP9, MPST, MRGPRF, MRPS28, MRPS7, MYBL2, MYO5B, NAXD, NEBL, NECTIN2, NFE2L2, NICN1, NLRC5, NPBWR1, NRCAM, NSUN7, NUS1, OASL, OR5K1, ORC6, P4HA3, PBK, PDE4DIP, PDGFA, PDHA2, PDZRN3, PERP, PFDN4, PITRM1, PLEKHH2, PPM1A, PPM1D, PPP3CC, PREX2, PRKCE, PRPS1, PSAP, PTGES3, PTP4A2, PTPN9, RAD51C, RALGAPA2, RASSF2, RASSF5, RBM15, RBMS3, REEP5, REL, RGS4, RNASE4, RNF8, RNH1, RRAGA, RRAS, RRP12, RRP8, SCAMP3, SCFD2, SEC11C, SEC24B, SEMA3D, SERTAD1, SETD5, SIM2, SKIC2, SLC12A6, SLC16A7, SLC17A6, SLC22A3, SLC25A23, SLC35A1, SLC6A4, SMARCA5, SNRPG, SNX5, SPATA13, SPTY2D1, SQSTM1, SRSF11, SRSF2, ST8SIA2, ST8SIA4, STARD13, STAT5B, SUSD6, SV2B, SVIP, SYNPO2, TACC3, TACR2, TAF6, TAL1, TESC, TFDP2, TFF2, TFPI, TFRC, TGFB2, TLE5, TLE6, TMEM135, TMEM97, TOMM22, TRIM24, TSG101, TSHB, TSPAN9, TST, TXN, TYMS, UACA, UBA3, UBE2L6, UBE2N, UBR2, UCHL5, VCAN, WDR35, WFDC5, WIPF2, WNT7B, YIPF4, ZCCHC24, ZNF257, ZNF536, ZNF600, ZNF653, ZNF770, ZNF91

Column: ADVS-8-2101458-s006.xlsx-S_Table_8_1_TCGA-Unnamed_353
Caption: Supporting Table 8.1  Click here for additional data file
Genes (270): AAK1, ABCG8, ADHFE1, ANKFY1, ANP32A, AQP12A, AREG, ARFGEF3, ARHGAP24, ARID4B, ASPA, ATP11B, ATP9B, B3GNT3, BICDL2, BKGD, BPY2, BSCL2, BTBD10, C20orf96, C9orf72, CACNA1G, CAMK2A, CANT1, CANX, CAST, CCL13, CCL20, CCL7, CCT8, CD55, CD79B, CDC25A, CDC27, CDKN1A, CDX2, CENPF, CENPQ, CFHR2, CHCHD1, CLDN3, CLGN, CLIC1, CLPTM1L, CMTM6, COL2A1, COLEC12, COX6A2, CPE, CRTC3, CSF1, CSRNP2, CSRP1, CSRP3, CSTB, CYP2C9, CYP51A1, DBI, DDX27, DISP3, DLG1, DLX2, DOCK10, DSCC1, DSTYK, DUSP8, DYRK1A, EEF1A2, EFCAB12, EIF4E2, EIF5B, ELF2, EXOC7, EXOSC5, FAM174B, FAM32A, FBP1, FBXO11, FCGRT, FDPS, FEN1, FHDC1, FMOD, FOXM1, FTL, GATA4, GGT1, GINS1, GINS3, GKAP1, GLRX, GRK6, GSTA2, GSTT2, GTSE1, H2AC13, H4C9, HEY1, HJURP, HMOX2, HNRNPA2B1, HPSE, HSPA5, HSPB2, IBSP, IDH3B, IFIT3, IL18, IL1R2, IL1RN, IL2RA, INIP, ISCA1, ITGA7, JARID2, JUND, KCNA7, KCTD12, KIT, KLF1, KLF12, KLHDC7A, LMX1B, LONP2, LPCAT2, LRIG1, LRP8, LTBR, LXN, MACROD1, MAOA, MAPK1IP1L, MB, MBD4, MCF2L2, MDH2, MED25, MED26, MED31, MELTF, MINDY3, MKLN1, MMP16, MMP8, MOSPD1, MTDH, MTIF2, MTMR9, MTRF1, MYH1, NDUFB6, NOL4L, NPHP3, NUDCD1, ODF2, OPA1, OR1E1, OR2L13, OR2Z1, OR51V1, OSTM1, P4HTM, PADI3, PARK7, PARP4, PARP8, PBK, PDE4A, PDK4, PDPK1, PES1, PGGT1B, PGM2, PHLDA2, PHLDB2, PIBF1, PIEZO1, PLPP3, PMM1, POFUT2, PPM1B, PPP1R15B, PPP2CB, PRIM1, PRKCD, PRMT5, PRNP, PTK7, PTPRE, PTPRM, PUM1, QTGAL, RAB2A, RAB7A, RABGAP1L, RAC1, RAD51B, RALB, RBP7, RESF1, RFWD3, RFX5, RHOQ, RHOT1, RNF169, RNPC3, ROBO1, RPL13, RPL34, RPRML, RSRP1, S100A11, S100A13, SCUBE2, SDCBP2, SECTM1, SERPINB1, SFPQ, SFRP1, SINHCAF, SLC16A14, SLC22A2, SLC25A38, SLC29A3, SLC35D1, SLC44A1, SLC7A1, SLF2, SLK, SMIM7, SP5, SRM, SSPN, STAC, STAG1, STOML1, STRA6, STX7, SYNGR2, SYNM, SYNPR, SYTL4, TBCA, TCAF1, TDRD3, TEFM, TGM2, THRAP3, THUMPD3, TLE4, TM7SF2, TM9SF4, TMEM117, TMEM134, TMEM67, TMEM97, TPD52, TRAPPC2L, TSHR, TTL, TUBGCP2, TUBGCP4, UBE2B, UGP2, USP14, WNT8A, ZFP1, ZNF84, ZRANB3, ZSWIM4

Column: ADVS-8-2101458-s006.xlsx-S_Table_8_1_TCGA-Unnamed_354
Caption: Supporting Table 8.1  Click here for additional data file
Genes (269): AASDHPPT, ABCF2, ADAM15, ADCY9, ADGRF5, ADRB3, AKAP12, AKAP6, AKAP8L, ALDH1A2, AMOTL2, ANGPTL4, ANKH, ANKRD13C, ANKRD28, ANP32A, ANXA4, ARF1, ARHGDIB, ARID3A, ARRDC3, ASNS, ASRGL1, ATG12, ATP5F1D, AVL9, B3GALT2, BATF, BCAT1, BDH1, BEND4, BORCS5, BRAT1, BRIX1, C19orf12, C5, CABP7, CARTPT, CCL20, CCNE1, CCNG2, CCR2, CCT2, CDC20, CDC42EP3, CDC7, CDCA7, CDK6, CDO1, CEBPB, CENPF, CFAP90, CHCHD10, CHKB, CHST3, CNDP2, COL9A3, COX5A, COXFA4L2, CRABP2, CRIP1, CSPG4, CTNNAL1, DCAF11, DCK, DENND3, DENND4A, DEPDC7, DIMT1, DMPK, DSC3, E2F8, EBAG9, ECM1, EIF2A, EIF5B, ELAPOR2, ERBB4, ESS2, FAH, FAM234B, FARP1, FBXO31, FCHO2, FECH, FOXF1, FZD8, G0S2, GAD1, GAL3ST3, GALNT11, GCDH, GGCT, GK, GLRX5, GOLGA8B, GP2, GPR65, GPSM1, GRK3, GUCY1A1, H1-0, HAUS6, HDAC5, HDIP1, HERC1, HIVEP2, HOXA7, HOXB5, HS6ST2, HSPA5, HYCC1, IDH2, IFT25, IFT57, IL2, IMPACT, ITGA4, ITGB4, ITPKA, ITPR1, KCNA5, KIAA1143, KLF10, KLF6, KLK6, KRT33B, LAMA1, LAMC3, LAMTOR1, LDHAL6A, LGALS3BP, LGALS8, LMTK2, LRIG1, LRRC8E, LTBP3, LUM, MALSU1, MAMDC2, MBOAT1, MCAT, MED27, MICALL2, MLF2, MMP1, MMP2, MRGBP, MTF2, MTRF1, MUTYH, MYL5, MYOF, N4BP2, N4BP2L1, NAP1L5, NAXD, NCKAP5, NCOA3, NDEL1, NDUFA6, NECAB3, NEO1, NOS1, NR1D2, NTRK2, NUP93, NVL, OR10H5, OR4D1, OR5L2, OR8D1, PABPC1, PAMR1, PARP14, PARP3, PDPN, PES1, PIK3CD, PKP4, PLEK, PNPLA7, PPP1CC, PREB, PREP, PRKCA, PROS1, PRPF19, PRRX2, PSMB2, PSMB7, PSRC1, PTK2, QDPR, QTRT2, RAF1, RAI2, RBM39, REEP3, RFC3, RGS22, RHOH, RIOK3, RLIM, RNF168, RPS18, RPS7, RUNX1, SCD, SELL, SERINC3, SERPINA9, SFMBT1, SFTPA1, SGF29, SHC4, SIN3A, SLC22A4, SLC25A12, SLC38A2, SLC41A2, SLC49A3, SLC6A6, SLC9A3, SNX10, SNX5, SORD, SREK1IP1, STAU2, STK38L, SYCP2, SYNGR1, TBC1D15, TBC1D4, TBL3, TCAP, TEAD4, THBD, TIMELESS, TM6SF1, TMEM126A, TMEM183A, TMEM37, TNFRSF17, TOR1AIP2, TRHR, TRIL, TSLIG3A, TUBA1B, TUT7, TXNL1, TXNRD1, TXNRD2, UBE3A, UBL3, USP19, UTRN, VAC14, VAX2, VPS25, WNT5B, WNT8B, YWHAG, ZCRB1, ZFYVE1, ZMPSTE24, ZNF281, ZNF32, ZNF593

Column: ADVS-8-2101458-s006.xlsx-S_Table_8_1_TCGA-Unnamed_355
Caption: Supporting Table 8.1  Click here for additional data file
Genes (277): ABCC1, ABCC3, ABR, ADGRA3, ADGRG6, AFF2, AGPAT1, AKR1C3, ALDH3B1, AP1S1, APEX1, APOD, APOOL, ARHGEF15, ARL5A, ARNT, ARSI, ATP1B1, AURKB, BBS9, BDNF, C1D, C5AR1, C8orf48, CA5A, CARD19, CAV2, CAVIN1, CCHCR1, CCN5, CCNI, CCR9, CD248, CDC45, CDK2AP2, CDK6, CDKL5, CFAP410, CFL2, CGAS, CHAT, CIB1, CITED2, CLK4, CNN1, CRAT, CSPG5, CTCF, CX3CR1, CYBB, DNA2, DNASE1L3, DTL, DUSP1, DUSP22, ECH1, ECT2, EDAR, EFR3B, EIF5A, ELAPOR1, ELK3, EML4, EMP2, ENO1, EPHA2, ERBB3, EXT1, F13A1, FAM234B, FANCA, FBXL15, FBXL16, FBXO16, FBXO9, FGF9, FOS, GAGE1, GALNT17, GEM, GFPT2, GGT1, GPD1, GPT2, GRINA, GRPEL1, GSC2, GSTO2, H2BC9, HBEGF, HDGFL3, HOXA13, HOXA2, HOXD1, HSCB, HSPA14, HUWE1, IGF2, IGF2BP1, IL2RA, IL33, INTS2, IRF8, ITGA2B, JADE2, JMJD1C, JUP, KIF11, KIFC3, KPNA3, KXD1, LARP4B, LDB2, LDHA, LGALS1, LGMN, LIG3, LMBR1, LPXN, LRFN1, LRSAM1, LSM5, MAD2L1, MAFB, MAGEC1, MALL, MAP1B, MAP3K5, MAP3K6, MED10, MED7, MKRN1, MMACHC, MMP15, MOCS1, MSH6, MTMR1, MTMR14, MTUS1, MYC, MYH9, NAP1L4, NBPF1, NBR1, NCAM2, NCK1, NFIB, NOX4, NPTN, NQO2, NR2F6, NRBF2, NTHL1, NUP160, OGDH, OGFOD2, OIP5, OLFML3, OLIG2, OR2L13, OR8D2, OSCP1, OSR2, OVOL3, PACSIN2, PALLD, PAPPA, PBRM1, PCBP1, PCDH18, PCNX1, PDE4B, PDK3, PDK4, PDP1, PDXK, PEPD, PKNOX1, PLS1, POLR2E, POPDC1, POU2F2, PPP1R12B, PPP1R2, PPP1R35, PPP6C, PRKACA, PRODH, PRPS2, PRRT3, PRRX1, PSME4, PTPRJ, PURA, RAB11A, RAB24, RAB36, RALBP1, RAP1A, RASL12, RECK, RNF103, RNF144B, RPN1, RRP12, RRP15, S100A6, SAMHD1, SCFD2, SEC61B, SEPHS2, SGK1, SIAH1, SKOR1, SKP2, SLC22A5, SLC27A6, SLC33A1, SLC45A4, SLC4A1AP, SLC4A7, SNRNP27, SPATS2L, SPPL2B, ST3GAL3, SULT1B1, SYT8, TAF5, TAGLN2, TANK, TDP2, TEC, TEP1, THBS1, THBS3, TLR6, TM4SF1, TMC5, TMEM116, TMEM163, TMSB4Y, TNC, TOX4, TPMT, TPX2, TRIM28, TRIM59, TRIM8, TRPS1, TRPV2, TSPAN13, TTC19, TXNL4B, UBA1, UBIAD1, UBL3, UBQLN1, UBR3, UCP2, VAT1, VRK3, WFDC9, WNT9A, YBX3, YDJC, ZBTB32, ZC3H7A, ZDHHC24, ZDHHC5, ZFAND3, ZFR, ZFY, ZMYM3, ZNF117, ZNF148, ZNF219, ZNF224
